Paper: PMC4619068
Source: Rummagene, which extracts columns of genes from supplementary tables. Genes are given as human symbols even where the study used another organism, and not in the table's order.

Column: 12885_2015_Article_1784.nxml--Gene
Caption: Cells (**1**)  List for primer pairs used in qPCRCYCLIN ERCDK-2P21BAXBcl-2CASPASE 9MCL1COX-2VEGFR2MMP-9GAPDH
Genes (7): BAX BCL2 GAPDH KDR MCL1 MMP9 PTGS2
